Gene lists read by software from the paper's tables and supplementary files (Rummagene). Names were converted to human gene symbols, whatever the organism studied; row order is not kept.

Genes (17): VEGFA, CD274, CCR7, TBX21, CD8A, IL7R, PTPRC, IL10, CD19, CD4, CCR5, CCR4, CD14, NCAM1, IDO1, CD68, CXCR3
Column: Table_1.docx-0-Marker
Caption: States according to the manufacturer’s instructions. The antibodies and reporter isotopes are included in **Supplementary Table S1**  Click here for additional data file

Paper: PMC7221162
